Gene lists read by software from the paper's tables and supplementary files (Rummagene). Names were converted to human gene symbols, whatever the organism studied; row order is not kept.

Genes (91): ADM, AGT, ANGPT1, ANGPTL1, ANGPTL2, ANGPTL4, ANGPTL7, ARTN, BAG6, BMP5, BMP6, BMP7, BMP8A, BMP8B, BTC, BTLA, C3, CALCB, CCL2, CCL24, CGA, CTF1, CXCL1, CXCL13, CXCL16, CXCL2, EDN1, EGF, EPO, FGF1, FGF16, FGF17, FGF18, FGF2, FGF20, FGF7, GAS6, GDNF, GNRH1, GZMA, HBEGF, HGF, IL16, IL19, IL1A, IL1B, IL34, IL4, INHBC, INHBE, INSL5, KITLG, KLK3, LIF, MSTN, NGF, NMU, NRG1, NTF3, OSM, PDGFA, PLG, POMC, PYY, QRFP, RLN1, SCT, SEMA3A, SEMA3C, SEMA3D, SPP1, TAC1, TGFA, THPO, TNFSF10, TNFSF11, TNFSF9, TSHB, UTS2B, VEGFC, VIP, WNT11, WNT16, WNT2B, WNT3, WNT3A, WNT4, WNT5A, WNT5B, WNT6, WNT9A
Column: Table_2.xlsx-Sheet1-ligand
Caption: Click here for additional data file

Genes (65): ACKR1, ACKR2, AGTR1, AXL, CALCR, CD4, CDH11, CDH5, CSF1R, CXCR6, EDNRA, EDNRB, EGFR, EPOR, ERBB3, F2R, F2RL2, F2RL3, FGFR1, FGFR2, FGFR3, FGFR4, FLT4, FSHR, FZD4, FZD5, FZD6, FZD7, GNRHR, GPR83, IL4R, KIT, LILRB3, MAS1, MC2R, MCAM, MERTK, MET, MPL, NCR3, NGFR, NMUR1, NPY5R, NTRK3, OPRD1, OPRL1, OPRM1, PDGFRB, QRFPR, RXFP1, RXFP2, SCTR, SDC1, SDC3, SDC4, SSTR5, TACR1, TACR2, TEK, TNFRSF10A, TNFRSF11A, TNFRSF14, TNFRSF9, TSHR, VIPR1
Column: Table_2.xlsx-Sheet1-receptor
Caption: Click here for additional data file

Genes (31): AGT, BRD2, BTLA, CALCR, CRYGC, EGF, EPO, GDNF, GNRH1, HGF, IL10, IL16, IL1A, IL4, KIT, LIFR, MSTN, NGF, NMU, NPY, OSM, QRFP, RNASE2, SCT, SPP1, THPO, TNFRSF9, TNFSF10, TNFSF11, VEGFA, VIP
Column: Table_2.xlsx-Sheet1-pathway_name
Caption: Click here for additional data file

Genes (1111): AASS, ABAT, ABCA5, ABCC2, ABCC4, ABCC5, ABHD14A-ACY1, ABLIM1, ABLIM2, ABTB2, ABTB3, ACADVL, ACSF2, ACSL4, ACSM2A, ACSM2B, ACSM5, ACSS3, ACTB, ACTG1, ACTN4, ADAMTS16, ADAMTS17, ADAMTS19, ADAMTS9, ADAMTSL1, ADGRF1, ADGRF5, ADGRG5, ADGRG6, ADGRL2, ADK, AEBP2, AFF1, AFM, AFMID, AGAP1, AGBL4, AGMO, AGPAT3, AGRN, AGXT2, AHCYL2, AHNAK, AIG1, AK3, AK4, AKAP12, AKAP9, AKT3, ALCAM, ALDH1A2, ALDH1L1, ALDOB, ALPK2, ALS2CL, AMN, ANK2, ANK3, ANKDD1A, ANKRD26, ANKRD28, ANKRD33B, ANKRD36, ANKRD36B, ANKRD36C, ANKRD44, ANKS1A, ANPEP, ANXA1, ANXA2, ANXA4, APBA1, APBB2, APP, AQP6, ARAP1, ARB2A, ARGLU1, ARHGAP10, ARHGAP18, ARHGAP28, ARHGAP29, ARHGAP42, ARHGAP6, ARHGEF12, ARHGEF26, ARHGEF3, ARID1B, ARID5B, ARIH1, ARL15, ARMH4, ARRDC4, ARSB, ASAP2, ASS1, ASXL1, ATF3, ATG7, ATP10A, ATP1A1, ATP1B1, ATP6AP2, ATP6V0A4, ATP6V0D2, ATP6V1C2, ATP6V1G3, ATP6V1H, ATP8B4, ATRX, ATXN1, AUH, AUTS2, AXDND1, B2M, BABAM2, BAIAP2L1, BBOX1, BCAM, BCAS3, BCKDHB, BCL2, BCL2L2-PABPN1, BDP1, BHLHE40, BICC1, BICD1, BICDL1, BMP7, BMPR2, BNC2, BNIP3L, BPTF, BSG, BTBD9, BTG2, C1orf21, CA10, CA12, CA8, CAB39, CACNA1D, CACNA2D3, CACNB2, CACNB4, CADM1, CADPS2, CALD1, CAMK2N1, CAMKMT, CAMTA1, CAPN2, CASR, CBLB, CC2D2A, CCBE1, CCDC14, CCDC146, CCDC148, CCDC178, CCDC198, CCDC200, CCDC30, CCDC91, CCN2, CCNL1, CCNL2, CCNY, CCSER1, CD24, CD2AP, CD46, CDC14A, CDC37, CDC42EP3, CDH2, CDH9, CDHR3, CDK10, CDK14, CDKAL1, CELF2, CERS6, CFH, CFLAR, CGNL1, CHCHD3, CHL1, CIRBP, CKB, CLASP1, CLCN5, CLCNKA, CLCNKB, CLDN10, CLEC18A, CLEC18B, CLIC5, CLIP1, CLIP4, CLMN, CLN8, CLNK, CMYA5, CNDP2, CNNM2, CNTN3, CNTN4, CNTNAP3B, COBLL1, COL27A1, COL4A3, COL4A4, COL4A5, COL6A1, COL6A2, COMMD10, COP1, COPG2, CORO2B, CPEB3, CPNE8, CPQ, CR1, CRACD, CRADD, CREBZF, CRIM1, CRYAB, CRYBG3, CRYL1, CRYZL2P-SEC16B, CSGALNACT1, CTDSPL, CTSH, CTTNBP2, CUBN, CUX1, CYFIP2, CYP3A5, CYP4A11, CYP4Z1, CYRIB, D2HGDH, DAB1, DACH1, DACH2, DCDC2, DDX17, DDX3X, DDX5, DENND1A, DENND5B, DHFR, DHTKD1, DIP2C, DIXDC1, DLG2, DMD, DMGDH, DMRT2, DMXL2, DNAH14, DNM1, DOCK1, DOCK10, DOCK5, DOK6, DPEP1, DPH6, DPP6, DPY19L2, DPYD, DPYS, DPYSL3, DSCAML1, DSG2, DST, DTNA, DUSP15, DYM, DYNC1I1, DYRK1A, EBNA1BP2, ECHDC2, EDA, EDIL3, EFCAB13, EFNA5, EGF, EGR1, EHBP1, EHHADH, ELF3, ELK4, ELOVL5, ELP4, ENOSF1, ENPEP, ENTREP2, EPB41L3, EPB41L4A, EPB41L5, EPS8, EPS8L2, ERBB4, ERC1, ERRFI1, ESR1, ESRRB, ESRRG, EVA1C, EWSR1, EXOC4, EXOC6B, EXOSC7, EXPH5, EXT1, EYA2, EYA4, F3, F5, FAAH2, FAF1, FAM171A1, FAM20C, FAM81A, FARS2, FAT1, FBXL17, FBXL20, FBXL7, FBXO21, FER, FGD4, FGF1, FGF13, FGF9, FGGY, FHIP1A, FHIT, FHOD3, FIGN, FIGNL1, FKBP5, FMN1, FMN2, FNBP1L, FNDC3B, FNIP2, FOS, FOXI1, FOXN3, FOXO1, FOXO3, FOXP1, FRAS1, FREM1, FRMD1, FRMD3, FRMD4A, FRMD4B, FRY, FTCD, FTL, FTO, FUS, FUT6, FXYD2, FYB2, FYN, GABARAPL1, GALNT14, GALNT17, GANC, GAREM1, GAS6, GBE1, GCC2, GCGR, GDA, GHR, GIPC2, GLIS1, GLIS3, GLYAT, GMDS, GMPR, GNAQ, GOLGA4, GOLGA8A, GOLGA8B, GOLGB1, GOLIM4, GOT1, GPAT3, GPC5, GPC6, GPHN, GPX3, GRAMD1B, GRB14, GRIK1, GRIK2, GRIP1, GRK5, GRM5, GULP1, HADHA, HDAC8, HECTD1, HECW1, HERPUD1, HFM1, HIBADH, HIBCH, HIP1, HIP1R, HIVEP2, HLA-B, HLA-C, HNF4A, HNRNPA2B1, HNRNPA3, HNRNPDL, HNRNPH1, HNRNPU, HOMER1, HOXB3, HPGD, HPN, HS6ST2, HSD11B2, HSP90AA1, HSP90B1, HTRA1, ICA1, IGF1R, IGFBP2, IGFBP5, IGFBP7, IGSF11, IL6R, ILDR2, ILF3, IMMP2L, INF2, INPP4A, INSR, INTS12, INTS3, INVS, IQCJ-SCHIP1, IQGAP2, ITFG1, ITGA1, ITGA2, ITGA3, ITGA6, ITGAV, ITGB3, ITGB6, ITGB8, ITIH5, ITPR1, ITPR2, IVNS1ABP, JADE1, JAZF1, KANK1, KAZN, KCNC4, KCNIP4, KCNJ15, KCNK5, KCNMB2, KCNQ1, KCNT2, KCTD1, KIAA0825, KIAA1217, KIAA1328, KIAA1549, KIAA1958, KIF12, KIF21A, KIRREL1, KIRREL3, KIT, KLF12, KLF6, KLF7, KLHL13, KLHL20, KLHL29, KLHL3, KLHL42, KTN1, L3MBTL4, LAMA2, LAMA3, LARGE1, LEF1, LENG8, LGR4, LIMA1, LIMCH1, LIMS1, LIMS3, LIN52, LINC02798, LINGO1, LITAF, LLGL2, LMNA, LMO7, LMX1B, LPP, LRBA, LRCH1, LRMDA, LRP1B, LRP2, LRRC2, LRRC9, LRRFIP1, LRRK2, LUC7L3, MACROD2, MAF, MAGI1, MAGI2, MAGI3, MAL, MAML2, MAML3, MAN1A1, MAP1LC3A, MAP2, MAP3K13, MAP4K3, MAP6, MAPK10, MAPK8, MAPKAP1, MAPRE3, MAPT, MAST4, MBD5, MCF2L, MCTP2, MECOM, MED13L, MEF2A, MGAT5, MIA2, MICAL2, MICAL3, MICU1, MIOX, MITF, MLLT3, MLLT6, MLXIPL, MME, MOB1B, MPPED2, MRPS5, MRPS6, MSI2, MSRA, MSRB3, MTARC2, MTFR1, MTSS1, MYH9, MYO10, MYO1B, MYO1D, MYO1E, MYO3B, MYRIP, N4BP2L2, NAALADL2, NAV2, NBPF14, NCKAP5, NCOA1, NCOA2, NCOA7, NDNF, NEBL, NECAB1, NEDD4L, NEDD9, NEK7, NELL1, NFASC, NFIA, NFIB, NFKBIZ, NHS, NKD1, NKTR, NLGN1, NLK, NNT, NOS1AP, NOTCH2, NOX4, NPAS3, NPC1, NPHS1, NPHS2, NPIPB12, NPL, NPNT, NPR3, NQO2, NR3C2, NR4A1, NR6A1, NRDC, NRG3, NRK, NRXN3, NSMCE2, NSMF, NSUN7, NTM, NTNG1, NXN, OGDHL, OGT, OPHN1, OSBPL10, OSBPL3, P3H2, P4HA1, P4HA2, PACRG, PACS1, PAH, PAK1, PALLD, PALS1, PAM, PAN3, PAPLN, PARD3, PARD3B, PARD6G, PARG, PARP14, PARVA, PATJ, PAWR, PAX2, PAX8, PBX1, PCCA, PCDH15, PCDH9, PCDHGA1, PCED1B, PCK1, PCLO, PCNX4, PCOLCE2, PCSK5, PCSK7, PDE10A, PDE1A, PDE1C, PDE3A, PDE4D, PDE4DIP, PDE7B, PDGFC, PDK4, PDLIM5, PDPR, PDXK, PDZD2, PDZK1, PDZK1IP1, PELI2, PEPD, PER1, PGCKA1, PHACTR1, PHACTR3, PICALM, PIK3C2G, PKHD1, PKM, PKP4, PLA2R1, PLCB1, PLCE1, PLCG1, PLCG2, PLCL1, PLCXD2, PLEKHA1, PLEKHA5, PLEKHA6, PLEKHA7, PLEKHH2, PLG, PLIN5, PLPP1, PLPPR1, PLXDC2, PLXNB1, PNISR, PNN, PNPLA8, PODXL, PPARA, PPARGC1A, PPFIA4, PPFIBP1, PPP1CB, PPP1R10, PPP1R12B, PPP1R16B, PPP2R2B, PPP2R3A, PPP3CA, PRDM16, PRDM5, PRH1, PRICKLE2, PRKAG2, PRKCA, PRKCE, PRKCI, PRKD1, PRKG1, PRKN, PRLR, PRODH2, PRP4K, PRSS51, PRUNE2, PSD3, PTBP3, PTGDS, PTGER3, PTH1R, PTH2R, PTK2, PTPN1, PTPN13, PTPN14, PTPRD, PTPRG, PTPRJ, PTPRK, PTPRM, PTPRO, PTPRQ, PXK, QKI, QTMAN, RAB10, RAB11FIP3, RABGAP1L, RAD51B, RAI14, RALBP1, RALGPS1, RALYL, RANBP3L, RAP1GAP, RAP1GAP2, RAPGEF3, RASA1, RASAL2, RASGEF1B, RASSF4, RASSF8, RB1CC1, RBFOX1, RBM25, RBM39, RBMS1, RBPMS, RCAN2, RDX, RERE, RERG, RETREG1, RFX2, RGL3, RGPD6, RHBG, RHCG, RHOBTB1, RHOBTB3, RIGI, RIPOR1, RNF150, RNF152, RNF212B, RNF213, RNLS, RNPC3, ROBO1, ROBO2, RORA, RP1, RPL10, RSRC2, RSRP1, RTN4, RTTN, RYR3, SAMD12, SASH1, SAT1, SBF2, SBSPON, SCAF11, SCIN, SCMH1, SCML1, SCN2A, SCNN1A, SCP2, SCTR, SDC2, SDC4, SDK1, SEMA3C, SEMA5A, SEMA6D, SERINC5, SETBP1, SETD2, SF1, SF3B1, SFMBT2, SGIP1, SGMS1, SGSM2, SH3RF1, SH3YL1, SHANK2, SHISA6, SHMT1, SHOC1, SHROOM3, SHROOM4, SIK3, SIPA1L1, SIPA1L2, SKAP1, SLC12A1, SLC12A3, SLC12A6, SLC13A1, SLC13A3, SLC16A12, SLC16A7, SLC16A9, SLC17A1, SLC17A3, SLC17A4, SLC1A1, SLC22A11, SLC22A6, SLC22A8, SLC25A37, SLC25A39, SLC25A42, SLC25A48, SLC26A7, SLC27A2, SLC28A1, SLC2A9, SLC34A1, SLC35F4, SLC36A2, SLC39A11, SLC43A2, SLC47A1, SLC47A2, SLC4A1, SLC4A4, SLC4A9, SLC5A12, SLC66A2, SLC6A13, SLC71A2, SLC7A7, SLC7A8, SLC8A1, SLCO5A1, SLIT2, SLIT3, SMIM34, SMYD3, SNCA, SNRNP70, SNTB1, SNX25, SNX30, SOD2, SON, SORCS1, SORT1, SOX6, SPG7, SPIDR, SPIN1, SPIRE1, SPOCK1, SPOCK2, SPSB1, SPTAN1, SREK1, SRGAP1, SRGAP2, SRGAP2B, SRGAP2C, SRPK2, SRRM1, SRRM2, SRSF10, SRSF11, SRSF5, SSBP2, SSH2, ST3GAL6, ST6GALNAC3, STAG1, STAP1, STARD13, STK3, STK32B, STK39, STPG2, STRN3, STX16, STX8, SUCLG2, SUGCT, SUGP2, SULF1, SULT1C2, SULT1C4, SUMF1, SUPT3H, SUSD4, SYNE1, SYNE2, SYNJ2, SYT1, TACC1, TAF1D, TANC1, TANC2, TASP1, TBC1D1, TBC1D14, TBC1D19, TBC1D22A, TBC1D24, TBC1D4, TBC1D5, TBL1X, TCF12, TCF25, TCF7L1, TEAD1, TENM1, TENM2, TENM3, TFCP2L1, TFRC, TGFBR2, TGFBR3, THEM4, THRB, THSD7A, TINAG, TJP1, TLE4, TLN2, TM7SF3, TMCC1, TMEM101, TMEM116, TMEM117, TMEM150C, TMEM163, TMEM178B, TMEM213, TMEM52B, TMPRSS2, TNFRSF14, TNFSF10, TNIK, TNKS, TNNT2, TNS1, TOM1L2, TOX, TOX3, TPCN1, TPD52, TPM1, TPR, TPST1, TRABD2B, TRAPPC9, TRHDE, TRIM2, TRIM73, TRIO, TRPC6, TRPM3, TRPM7, TRPS1, TSC22D1, TSC22D2, TSC22D3, TSHZ2, TSPAN2, TSPAN5, TTC28, TTC38, TTN, TUSC3, TXNIP, TYRO3, TYW1, UACA, UAP1, UBE2E2, UBE2G2, UBE2H, UBE2K, UGCG, UGT1A8, UGT2B7, UHMK1, ULK1, ULK4, UMOD, UNC5C, UPB1, USP25, USP46, UTRN, UVRAG, VAPA, VAV3, VAX2, VCAM1, VEGFA, VMP1, VPS13A, VPS37B, VTI1A, VWA8, WDFY2, WDPCP, WDR49, WDR70, WDR72, WIPF3, WNK1, WNK3, WNK4, WSB1, WT1, WWC1, WWOX, WWTR1, XKR4, XKR6, XYLB, XYLT1, YAP1, ZBTB16, ZBTB20, ZBTB7C, ZC3H11A, ZDHHC14, ZDHHC3, ZDHHC6, ZFAND3, ZFAT, ZFP36, ZFP36L1, ZFPM2, ZHX3, ZMAT1, ZNF208, ZNF385D, ZNF69, ZNF804A, ZNF804B, ZNF83, ZNRF3, ZRANB2, ZSWIM6
Column: Table_1.xlsx-Sheet1-gene
Caption: from healthy tissues. Finally, a total of 1,193 cell subtype Marker genes were extracted (**Supplement table 1**)  Click here for additional data file

Paper: PMC10091903
